Source: Rummagene, which extracts columns of genes from supplementary tables. Genes are given as human symbols even where the study used another organism, and not in the table's order.

Genes (11): SIRT4, ALDH2, GTF2H3, POLE2, SIRT7, FANCM, ALKBH2, BRAP, BRMS1L, USP10, NUAK1
Column: jci-135-187323-s250.pdf-0-Unnamed_2

Paper: PMC12126235
